Paper: PMC12695968
Gene lists read by software from the paper's tables and supplementary files (Rummagene). Names were converted to human gene symbols, whatever the organism studied; row order is not kept.

Column: 41467_2025_Article_66248.nxml-Table_3-Antibody
Genes (7): PTPRC, ANPEP, CD34, CD19, MME, GYPA, CD33
